Paper: PMC8046998
Source: Rummagene, which extracts columns of genes from supplementary tables. Genes are given as human symbols even where the study used another organism, and not in the table's order.

Column: 41598_2021_87494_MOESM2_ESM.docx-0-
Caption: Supplementary Information 2
Genes (51): ADA ADRB2 ANGPTL4 CCN5 CD36 CD4 COL6A3 DUSP1 ECM1 ELOVL6 GDF15 GOT2 GUSB HAND2 HIF1A HSD11B1 HYOU1 ICAM1 IL1B INHBA IRF1 ITGB1 ITGB2 KLF9 LDHA LEP LOX MMP19 NDN NRF1 PDK4 PDPN PECAM1 PLIN1 PLIN2 PLIN3 PPARG PROX1 SCD SLC27A1 SLC27A2 SLC2A4 SPARC SREBF1 TIMP1 TIMP2 TIMP3 TLR4 TNC VEGFA ZNF423

Column: 41598_2021_87494_MOESM1_ESM.docx-0-Gene_symbol
Caption: Supplementary Information 1
Genes (81): ACACA ACLY ADA ADIPOQ ADRB2 ANGPTL3 ANGPTL4 BAMBI CCL2 CCN5 CD14 CD36 CD4 COL1A1 COL6A3 CXCL8 DCN DDIT3 DGAT2 DUSP1 ECM1 ELOVL6 FABP4 FASN FGF1 GDF15 GOT2 GUSB HAND2 HIF1A HSD11B1 HYOU1 ICAM1 IL6 INHBA IRF1 IRF5 ITGB1 ITGB2 KDR KLF6 KLF9 LDHA LEP LOX LUM LYVE1 MLXIPL MMP19 MMP2 MMP9 NDN NOX4 NRF1 PDK4 PDPN PLIN1 PLIN2 PLIN3 PPARG PPARGC1A PPIA PROX1 RPS13 RUNX2 SCD SLC27A1 SLC27A2 SPARC SREBF1 TBP TFAM TIMP1 TIMP2 TIMP3 TLR4 TNC VEGFA VEGFC VEGFD ZNF423
